Source: Rummagene, which extracts columns of genes from supplementary tables. Genes are given as human symbols even where the study used another organism, and not in the table's order.

Genes (298): AARS2, ABHD3, ACER2, AEBP2, AEN, AHNAK, AK4, ALDH7A1, ALYREF, AMN1, ANKRA2, ANOS1, ANXA4, AP1S1, AP3S1, APAF1, APEX1, ARHGAP19, ARL3, ARL6IP6, ASCC3, ATF3, ATL1, ATP2A2, AZIN1, BAIAP2L1, BAX, BCCIP, BDKRB1, BLOC1S2, BLOC1S6, BMP1, BRWD1, BTBD10, BTF3L4, BTG2, BTG3, C12orf57, C12orf76, C1orf54, CALM1, CASP6, CBX1, CCDC148, CCND2, CCNG1, CCNT2, CD46, CD47, CDC42EP4, CDC50A, CDKN1A, CES2, CFH, CLK1, CMTM6, COL12A1, COQ8A, CSTF3, DCAF12, DDAH2, DDB2, DDX39A, DDX39B, DEK, DHRS7, DIABLO, DNAJC21, DNAJC25, DR1, DRAM1, DUSP4, DVL2, EDA2R, EGR1, EGR2, EIF1B, EIF2S2, EIF4H, EML4, ENAH, FAM120C, FAS, FBN2, FBXO22, FBXO5, FBXW7, FEZ1, FGF2, FHL2, FNBP1L, FOSB, FST, FTH1, FUCA1, FXR1, GADD45A, GASK1B, GBA1, GBE1, GDF15, GNAI1, GNB1L, GPN1, GREM1, GSDME, GSN, GSPT2, GTF2F2, H3-3B, HEXIM2, HGF, HMOX1, HNRNPA0, HNRNPA1, HNRNPDL, HNRNPH3, HNRNPR, HRAS, HSD17B11, HSDL2, HSP90AA1, HSPA1B, HSPA4L, HSPA8, HTRA2, ID1, INKA2, IP6K2, JARID2, JUN, KLF2, KLHL2, LCE2B, LCE2D, LCOR, LRP11, MACROH2A2, MDM2, MEIS2, MEX3B, MOK, MORF4L2, MRPL39, MRPL49, MRPL52, MSC, MTA2, MTURN, MZT1, NAP1L1, NBEA, NFKBIZ, NHERF1, NINJ1, NLK, NRP1, NT5C, NUCB1, ODC1, OGA, OXA1L, P3H2, P3H3, PAICS, PARD6G, PCBP4, PCNA, PCNP, PDCD6IP, PGBD1, PGRMC1, PHAX, PHLDA1, PHLDA3, PHPT1, PID1, PIDD1, PKIB, PLCL2, PLEKHF2, PLXNB1, POLH, PPM1D, PRKX, PRMT6, PRR16, PRR3, PSMA1, PSMA2, PSTPIP2, PTBP2, PTK7, PTMA, PTP4A1, PTPRF, PURA, RAC1, RAD23B, RAN, RANBP2, RBBP4, RBM17, RBM26, RBM34, RCBTB1, RDH10, REEP2, REV3L, RFTN2, RPL13, RPL22, RPL32, RPL34, RPS23, RPS27L, RRM2B, RUFY3, SCARA3, SCARB2, SCPEP1, SCRIB, SDC1, SERPINA1, SERTAD1, SESN1, SESN2, SFR1, SHC1, SHISA2, SLC22A17, SLC25A3, SLC30A1, SLFN11, SMARCE1, SMYD2, SNX2, SNX7, SOCS3, SOCS4, SON, SP100, SP3, SPATA18, SRI, SRSF3, SRSF6, STOM, SUGCT, TBC1D22B, TCEAL7, TCERG1, TENT5A, TIGAR, TLE4, TMED10, TMEM14C, TMEM217, TMPO, TMSB15B, TNFRSF10B, TOB1, TP53, TP53INP1, TRIAP1, TRIM22, TRIM33, TRIM5, TRIML2, TRMT112, TSLIG3C, TYMS, UBASH3B, UNC50, USP1, USP48, VAMP1, VCAN, VCF2, VEGFC, VEZF1, VMP1, WDR74, WTAP, XPC, XRCC5, YBX3, YTHDC1, ZKSCAN5, ZMAT3, ZNF14, ZNF195, ZNF219, ZNF26, ZNF337, ZNF441, ZNF614, ZNF706
Column: pgen.1005053.s012.xlsx-Sheet1-Unnamed_6

Genes (306): AARS2, ABHD3, ACER2, AEBP2, AEN, AHNAK, AK4, ALDH7A1, ALYREF, AMN1, ANKRA2, ANOS1, ANXA4, AP1S1, AP3S1, APAF1, APEX1, ARHGAP19, ARL3, ARL6IP6, ASB3, ASCC3, ATF3, ATL1, ATP2A2, AZIN1, BAIAP2L1, BAX, BCCIP, BDKRB1, BLOC1S2, BLOC1S6, BMP1, BRWD1, BTBD10, BTF3L4, BTG2, BTG3, C12orf57, C12orf76, C1orf54, CALM1, CASP6, CBX1, CCDC148, CCND2, CCNG1, CCNT2, CD46, CD47, CDC42EP4, CDC50A, CDKN1A, CES2, CFH, CLK1, CMTM6, COL12A1, COQ8A, CSTF3, DCAF12, DDAH2, DDB2, DDX39A, DDX39B, DEK, DHRS7, DIABLO, DNAJC21, DNAJC25, DR1, DRAM1, DUSP4, DVL2, EDA2R, EGR1, EGR2, EIF1B, EIF2S2, EIF4H, EML4, ENAH, FAM120C, FAS, FBN2, FBXO22, FBXO5, FBXW7, FEZ1, FGF2, FHL2, FNBP1L, FOSB, FST, FTH1, FUCA1, FXR1, GADD45A, GASK1B, GBA1, GBE1, GDF15, GNAI1, GNB1L, GPN1, GREM1, GSDME, GSN, GSPT2, GTF2F2, H2AC8, H3-3B, H4C12, H4C2, HEXIM2, HGF, HMOX1, HNRNPA0, HNRNPA1, HNRNPDL, HNRNPH3, HNRNPR, HRAS, HSD17B11, HSDL2, HSP90AA1, HSPA1B, HSPA4L, HSPA8, HTRA2, ID1, INKA2, IP6K2, JARID2, JUN, KLF2, KLHL2, LCE2B, LCE2D, LCOR, LRP11, MACROH2A2, MDM2, MEIS2, MEX3B, MOK, MORF4L2, MRPL39, MRPL49, MRPL52, MRPS21, MSC, MTA2, MTURN, MZT1, NAP1L1, NBEA, NFKBIZ, NHERF1, NINJ1, NLK, NOL12, NRP1, NT5C, NUCB1, ODC1, OGA, OXA1L, P3H2, P3H3, PAICS, PARD6G, PCBP4, PCNA, PCNP, PDCD6IP, PGBD1, PGRMC1, PHAX, PHLDA1, PHLDA3, PHPT1, PID1, PIDD1, PKIB, PLCL2, PLEKHF2, PLXNB1, POLH, PPM1D, PRKX, PRMT6, PRR16, PRR3, PSMA1, PSMA2, PSTPIP2, PTBP2, PTK7, PTMA, PTP4A1, PTPRF, PURA, RAC1, RAD23B, RAN, RANBP2, RBBP4, RBM17, RBM26, RBM34, RCBTB1, RDH10, REEP2, REV3L, RFTN2, RPL13, RPL22, RPL32, RPL34, RPS23, RPS27L, RRM2B, RUFY3, SCARA3, SCARB2, SCPEP1, SCRIB, SDC1, SERPINA1, SERTAD1, SESN1, SESN2, SFR1, SHC1, SHISA2, SLC22A17, SLC25A3, SLC30A1, SLFN11, SMARCE1, SMYD2, SNURF, SNX2, SNX7, SOCS3, SOCS4, SON, SP100, SP3, SPATA18, SRI, SRSF3, SRSF6, STOM, SUGCT, TBC1D22B, TCEAL7, TCERG1, TENT5A, TIGAR, TLE4, TMED10, TMEM14C, TMEM217, TMPO, TMSB15B, TNFRSF10B, TOB1, TP53, TP53INP1, TRIAP1, TRIM22, TRIM33, TRIM5, TRIML2, TRMT112, TSLIG3C, TYMS, UBASH3B, UNC50, USP1, USP48, VAMP1, VCAN, VCF2, VEGFC, VEZF1, VMP1, WDR74, WTAP, XPC, XRCC5, YBX3, YTHDC1, ZKSCAN5, ZMAT3, ZNF14, ZNF195, ZNF219, ZNF26, ZNF337, ZNF441, ZNF614, ZNF706, ZNHIT3
Column: pgen.1005053.s012.xlsx-Sheet1-Unnamed_7

Genes (242): A2M, AAMDC, ABCA4, ABCB7, ABHD14B, ACVR1B, ACVRL1, ADAM19, ADO, AFAP1L2, AGTR1, ALDH9A1, ALKBH4, AMPD3, ANGEL1, ANO2, AP1B1, AP1S2, APH1B, ARFGAP1, ARFGEF2, ARHGEF2, ARID3B, ASPHD1, ATF5, ATF6, ATG12, ATL3, ATP11C, ATP5MK, AVL9, BICC1, BMF, BTBD7, BUD23, C1orf50, C6orf120, CACNA2D3, CAMK2N1, CAMSAP1, CAPZB, CASP7, CBLB, CCM2, CCND3, CDC23, CDYL2, CHN1, CHST2, CLCN3, CLDN5, CLHC1, CLIC4, CLPX, COL11A1, COLGALT1, COPA, COX17, CPT2, CSMD2, CTNS, CTPS2, CXorf38, CYP2S1, DCAF7, DDIT4L, DESI1, DIAPH1, DNAJB6, E2F3, EGFR, ELMOD2, ERC1, ERLEC1, EXOC3, EXOC6, FADD, FAM107B, FAM89A, FAM91A1, FERMT2, FKBP15, FKBP1A, FOXL2NB, FYCO1, GABRA2, GBF1, GCOM1, GLA, GLCE, GLS, GMIP, GPR180, H2AZ1, HMGCR, HMGCS1, IDS, IFIT2, IFIT3, IFITM1, IL17RA, IL1RN, ITGA1, ITGA5, KBTBD8, KLHL18, KLHL36, L3HYPDH, LARGE1, LCE2A, LCP1, LEPR, LIN9, LMBRD2, LPCAT2, LY96, LYST, MAN1A2, MAPK1, MCCC1, MDH2, MEIS3, MFSD8, MIEF1, MIPEP, MIX23, MPRIP, MPZL1, MSRB3, MTMR14, MYADM, MYO5A, NCOA3, NDUFA2, NDUFV2, NHLRC2, NIN, NPPB, NSMCE4A, NTNG1, NUDCD2, NXN, OSBPL10, OSBPL1A, OTUB2, PAFAH1B2, PARP12, PCNX1, PDHX, PDIA5, PDSS2, PHLDB2, PHTF2, PIERCE1, PIGG, PIGS, PIK3CA, PIP4K2A, PLCL1, POC1B, PPARGC1B, PPFIA1, PSME4, PTPRG, RAB30, RAC1, RAP1GAP, RBCK1, RBMS2, RBPMS, RGCC, RIDA, RNF130, RRAGC, RTL10, SAMD9L, SAV1, SCARB1, SCD, SCLT1, SDHAF2, SELENOO, SERINC3, SERPINB6, SH3KBP1, SLC17A5, SLC25A46, SLC36A1, SLC37A2, SLC38A7, SLC6A6, SNCAIP, SNRPA1, SPAG16, SPRED1, SRD5A1, SRD5A3, ST3GAL2, STK39, STRADB, SWAP70, TAOK1, TBC1D13, TBXAS1, TCFL5, TFAP2C, THY1, TIGD7, TIMP3, TJP1, TM9SF3, TMED3, TMEM156, TMEM214, TMEM222, TMEM80, TOP6BL, TOR1AIP2, TRIOBP, TRPM8, TTC17, TTC19, TUBD1, TXNDC12, UBALD2, UBAP2, UBE2H, UBE2O, UBFD1, UBR2, UPF2, UROS, VAT1, VCL, WLS, ZDHHC1, ZDHHC9, ZNF506, ZNF680, ZNF792, ZNF84, ZZEF1
Column: pgen.1005053.s012.xlsx-Sheet1-Unnamed_9

Genes (243): A2M, AAMDC, ABCA4, ABCB7, ABHD14B, ACVR1B, ACVRL1, ADAM19, ADO, AFAP1L2, AGTR1, ALDH9A1, ALKBH4, AMPD3, ANGEL1, ANO2, AP1B1, AP1S2, APH1B, ARFGAP1, ARFGEF2, ARHGEF2, ARID3B, ASPHD1, ATF5, ATF6, ATG12, ATL3, ATP11C, ATP5MK, AVL9, BICC1, BMF, BTBD7, BUD23, C1orf50, C6orf120, CACNA2D3, CAMK2N1, CAMSAP1, CAPZB, CASP7, CBLB, CCM2, CCND3, CCNQ, CDC23, CDYL2, CHN1, CHST2, CLCN3, CLDN5, CLHC1, CLIC4, CLPX, COL11A1, COLGALT1, COPA, COX17, CPT2, CSMD2, CTNS, CTPS2, CXorf38, CYP2S1, DCAF7, DDIT4L, DESI1, DIAPH1, DNAJB6, E2F3, EGFR, ELMOD2, ERC1, ERLEC1, EXOC3, EXOC6, FADD, FAM107B, FAM89A, FAM91A1, FERMT2, FKBP15, FKBP1A, FOXL2NB, FYCO1, GABRA2, GBF1, GCOM1, GLA, GLCE, GLS, GMIP, GPR180, H2AZ1, H2BC9, HMGCR, HMGCS1, IDS, IFIT2, IFIT3, IFITM1, IL17RA, IL1RN, ITGA1, ITGA5, KBTBD8, KLHL18, KLHL36, L3HYPDH, LARGE1, LCE2A, LCP1, LEPR, LIN9, LMBRD2, LPCAT2, LY96, LYST, MAN1A2, MAPK1, MCCC1, MDH2, MEIS3, MFSD8, MIEF1, MIPEP, MIX23, MPRIP, MPZL1, MSRB3, MTMR14, MYADM, MYO5A, NCOA3, NDUFA2, NDUFV2, NHLRC2, NIN, NPPB, NSMCE4A, NTNG1, NUDCD2, NXN, OSBPL10, OSBPL1A, OTUB2, PAFAH1B2, PARP12, PCNX1, PDHX, PDIA5, PDSS2, PHLDB2, PHTF2, PIERCE1, PIGG, PIGS, PIK3CA, PIP4K2A, PLCL1, POC1B, PPARGC1B, PPFIA1, PSME4, PTPRG, RAB30, RAC1, RAP1GAP, RBCK1, RBMS2, RBPMS, RGCC, RIDA, RNF130, RRAGC, RTL10, SAMD9L, SAV1, SCARB1, SCD, SCLT1, SDHAF2, SERINC3, SERPINB6, SH3KBP1, SLC17A5, SLC25A46, SLC36A1, SLC37A2, SLC38A7, SLC6A6, SNCAIP, SNRPA1, SPAG16, SPRED1, SRD5A1, SRD5A3, ST3GAL2, STK39, STRADB, SWAP70, TAOK1, TBC1D13, TBXAS1, TCFL5, TFAP2C, THY1, TIGD7, TIMP3, TJP1, TM9SF3, TMED3, TMEM156, TMEM214, TMEM222, TMEM80, TOP6BL, TOR1AIP2, TRIOBP, TRPM8, TTC17, TTC19, TUBD1, TXNDC12, UBALD2, UBAP2, UBE2H, UBE2O, UBFD1, UBR2, UPF2, UROS, VAT1, VCL, WLS, ZDHHC1, ZDHHC9, ZNF506, ZNF680, ZNF792, ZNF84, ZZEF1
Column: pgen.1005053.s012.xlsx-Sheet1-Unnamed_10

Genes (106): AIMP2, APEX1, ARID3A, BAX, BCL2L1, CAPN1, CARM1, CCDC106, CCNG1, CDK2, CDKN1A, CITED2, CREB1, CREBZF, CSNK1A1, CSNK2A1, CTBP1, CTBP2, CUL4B, DDB2, DYRK2, ECD, ECT2, EFEMP2, EHMT2, ERBB3, ETS1, EWSR1, FBXO11, FTL, G3BP2, GADD45A, GNAS, GNL3, GPS1, GPS2, HDAC3, HNRNPK, HSPA4, HSPA5, HSPB1, KAT2B, LAMP2, MAPK14, MAPK3, MCRS1, MDM2, MRE11, MTA1, NEDD4, NME2, NOC2L, NOP2, NOP53, PDCD5, PDLIM5, PHB1, PIAS2, POLH, PPM1D, PRKAB2, PRKAG2, PRKRA, PRMT1, PRNP, PSMC1, PSMC5, PTP4A1, RAD23A, RASSF1, RB1, RCHY1, ROCK1, RPS27, RPS27L, RPS6KA3, RRM2, RRM2B, SAT1, SCAMP1, SFPQ, SLK, SP3, STAT1, TAF6, TFAP2A, TOP1, TP53INP1, TRIM23, TRMT11, TXNRD1, UBE2A, UBE2D2, UBE2G2, UBE2H, UBE2K, UBE2Z, UBQLN1, WDR33, WRAP53, WWOX, YWHAZ, YY1AP1, ZBTB2, ZMAT3, ZMYND11
Column: pgen.1005053.s013.xlsx-pApo-Unnamed_0
Caption: in turn regulate p53 in the chronic conditions (Figs. 4A, S4, and S5, and **S6 Table**)  p53 Hub genes shown in Fig. 4 in RIS and pApo conditions.Evidence for interactions are provided as Pubmed IDs (PMID).(XLSX)  Click here for additional data file

Genes (41): APEX1, ARL3, ATF3, BAIAP2L1, BAX, BCCIP, BMP1, CCNG1, CDKN1A, COX17, CREB1, DDB2, DNAJB5, DVL2, EGR1, EIF2S2, FHL2, GADD45A, GSN, HSP90AA1, HSPA8, MAPK1, MDM2, MTA2, NCOA3, PCNA, PPM1D, PTP4A1, RAD23B, RANBP2, RPS27L, RRM2B, SMYD2, SNCAIP, SP3, SRSF3, TFAP2C, TP53INP1, TRIAP1, UBE2H, ZMAT3
Column: pgen.1005053.s013.xlsx-RIS-Unnamed_0

Genes (469): AEBP2, AHR, AIRE, AR, ARNT, ARNT2, ASCL2, ATF1, ATF3, ATF4, ATM, BCL6B, BCLAF1, BDP1, BHLHE40, BHLHE41, BMAL1, BRCA1, BRF1, CCNT2, CENPB, CHD2, CNOT3, CREB1, CREB3, CREB3L2, CREB3L4, CREM, CTCF, CTCFL, DEAF1, E2F1, E2F2, E2F3, E2F4, E2F6, E2F8, E4F1, EBF1, EGR1, EGR2, EGR3, EGR4, EHF, ELF1, ELF2, ELF3, ELF4, ELF5, ELK1, ELK3, ELK4, EP300, EPAS1, ERF, ERG, ESR1, ESRRA, ETV1, ETV2, ETV3, ETV4, ETV5, ETV6, ETV7, FEV, FIZ1, FLI1, FOS, FOXD3, FOXN1, FOXN2, FOXN4, FOXP1, GATA2, GATA6, GC, GLI1, GLI2, GLIS1, GLIS2, GMEB1, GMEB2, GTF2IRD1, GTF3A, GTF3C2, GUCY2D, HDAC2, HES5, HES7, HEY1, HEY2, HIC1, HIF1A, HINFP, HIVEP2, HOXD8, IKZF1, IKZF3, INSM2, IRF1, IRF2, IRF4, IRF5, IRF6, JUND, KLF10, KLF11, KLF12, KLF13, KLF14, KLF16, KLF17, KLF2, KLF4, KLF6, KLF7, KLF8, KLF9, MAX, MAZ, MECP2, MEF2A, MEF2D, MGA, MLX, MLXIPL, MNT, MYB, MYBL1, MYBL2, MYC, MYCN, MYF6, MYNN, NFE2, NR2C2, NR2F1, NR2F2, NR3C1, NRF1, OSR2, OTX1, OVOL2, OVOL3, PATZ1, PAX1, PAX2, PAX3, PAX4, PAX5, PAX9, PLAG1, POLR3A, POU2F2, PRDM16, PRDM5, RAD21, RARA, RARG, RBAK, REST, RFX7, RREB1, RXRA, SALL2, SCRT1, SCRT2, SETDB1, SIN3A, SMAD4, SMAD6, SMC3, SNAI3, SP1, SP100, SP3, SP4, SP5, SP6, SP8, SPDEF, SPI1, SPZ1, SREBF1, SREBF2, SRF, STAT1, STAT3, TAF1, TBP, TBX15, TBX2, TBX4, TBX5, TCF12, TEAD2, TERF1, TFAP2A, TFAP2B, TFAP2C, TFCP2, TFCP2L1, TFDP1, TFE3, THAP1, TOPORS, TP53, TP73, TRIM28, USF2, WT1, XBP1, YY1, YY2, ZBED6, ZBTB11, ZBTB14, ZBTB20, ZBTB24, ZBTB3, ZBTB33, ZBTB41, ZBTB45, ZBTB49, ZBTB7A, ZBTB7B, ZBTB7C, ZFP3, ZFP30, ZFP37, ZFP62, ZFP64, ZFP82, ZFP90, ZFP91, ZFP92, ZFX, ZFY, ZIC1, ZIC2, ZIC3, ZIC4, ZIC5, ZKSCAN3, ZKSCAN7, ZNF10, ZNF100, ZNF101, ZNF107, ZNF112, ZNF114, ZNF117, ZNF12, ZNF121, ZNF133, ZNF134, ZNF135, ZNF136, ZNF140, ZNF143, ZNF148, ZNF16, ZNF165, ZNF169, ZNF174, ZNF177, ZNF180, ZNF182, ZNF189, ZNF19, ZNF197, ZNF2, ZNF200, ZNF208, ZNF214, ZNF215, ZNF219, ZNF223, ZNF224, ZNF225, ZNF23, ZNF233, ZNF234, ZNF235, ZNF236, ZNF239, ZNF25, ZNF250, ZNF251, ZNF254, ZNF256, ZNF257, ZNF263, ZNF267, ZNF276, ZNF28, ZNF286A, ZNF296, ZNF3, ZNF304, ZNF311, ZNF316, ZNF317, ZNF319, ZNF320, ZNF334, ZNF335, ZNF33B, ZNF341, ZNF343, ZNF345, ZNF350, ZNF391, ZNF398, ZNF408, ZNF418, ZNF419, ZNF425, ZNF426, ZNF429, ZNF43, ZNF430, ZNF431, ZNF432, ZNF436, ZNF439, ZNF44, ZNF440, ZNF443, ZNF444, ZNF449, ZNF45, ZNF454, ZNF460, ZNF461, ZNF467, ZNF468, ZNF479, ZNF483, ZNF485, ZNF486, ZNF490, ZNF497, ZNF500, ZNF517, ZNF519, ZNF521, ZNF524, ZNF526, ZNF528, ZNF541, ZNF543, ZNF544, ZNF546, ZNF548, ZNF549, ZNF550, ZNF551, ZNF555, ZNF556, ZNF557, ZNF559, ZNF560, ZNF561, ZNF562, ZNF563, ZNF564, ZNF565, ZNF569, ZNF57, ZNF571, ZNF572, ZNF574, ZNF575, ZNF577, ZNF578, ZNF579, ZNF580, ZNF583, ZNF585B, ZNF592, ZNF594, ZNF595, ZNF596, ZNF600, ZNF611, ZNF613, ZNF614, ZNF615, ZNF616, ZNF619, ZNF624, ZNF625, ZNF628, ZNF639, ZNF641, ZNF646, ZNF655, ZNF658, ZNF66, ZNF660, ZNF667, ZNF669, ZNF670, ZNF672, ZNF675, ZNF676, ZNF679, ZNF682, ZNF69, ZNF691, ZNF697, ZNF699, ZNF70, ZNF709, ZNF71, ZNF711, ZNF714, ZNF716, ZNF718, ZNF721, ZNF727, ZNF730, ZNF732, ZNF735, ZNF740, ZNF746, ZNF749, ZNF75D, ZNF76, ZNF766, ZNF768, ZNF770, ZNF772, ZNF773, ZNF778, ZNF782, ZNF789, ZNF79, ZNF790, ZNF792, ZNF80, ZNF805, ZNF808, ZNF814, ZNF816, ZNF823, ZNF829, ZNF835, ZNF836, ZNF837, ZNF841, ZNF85, ZNF880, ZNF883, ZNF90, ZNF91, ZNF93, ZSCAN10, ZSCAN12, ZSCAN18, ZSCAN2, ZSCAN20, ZSCAN25, ZSCAN29, ZSCAN30, ZSCAN32, ZXDB
Column: pgen.1005053.s014.xlsx-Sheet1-Table_S7_Enrichment_of_known_transcription_factor_binding_sites_TFBS_in_the_Rcade_gene_set
Caption: through its binding partners. Indeed, our motif enrichment analyses identified known p53-cofactors, including Sp1 (**S7 Table**)  Enrichment of known transcription factor binding sites (TFBS) in the Rcade gene set.Only transcription factors from a non-redundant vertebrate PWM set with enrichment p-value > 0.01 are shown.(XLSX)  Click here for additional data file

Paper: PMC4366240 (part 3 of 3)
